Gene lists read by software from the paper's tables and supplementary files (Rummagene). Names were converted to human gene symbols, whatever the organism studied; row order is not kept.

Genes (156): ABCC3, ACACB, AP1G2, ARHGAP1, ARHGAP42, ASPH, ATP8B3, BMP8B, BPGM, C18orf54, C6orf47, CACNA1D, CACNA1I, CALD1, CASP2, CCDC18, CCDC88B, CD101, CD109, CD40LG, CDKL1, CENPO, CHD4, CNOT4, COL4A4, CYB5A, DCUN1D1, DHRS1, DHX37, DLGAP3, DMPK, DYRK1B, EPDR1, ESYT2, FNIP1, FSD1L, GART, GNA12, GNG3, GOLGA2, GON4L, GPR107, GPRC5B, GRB10, GSDMB, GYPB, HSD17B14, IKZF1, IMMP1L, IPPK, ITGA11, ITLN1, KCNC3, KCNMB1, KLHL12, KRT1, LAMC1, LAYN, LGALS3, LIPH, LMBR1, LPCAT4, LUZP1, MAFK, MAP2K7, MAP3K13, MAZ, MEGF8, MERTK, MPHOSPH8, MTCH1, MTMR7, MYH3, MYO15A, MYO7B, NAV1, NBPF10, NDUFB1, NEK6, NEK8, NF2, NFE2L1, NISCH, NOTCH3, NRP2, NRXN1, NUDT3, OGFOD2, ORM1, PGPEP1, PHLPP2, PLVAP, PLXNA3, PNPLA2, POLH, PPM1L, PPME1, PPP3R1, PROC, PROCA1, PSMA8, PSMF1, PTCD1, PTGDS, PTGFRN, RAB30, RAB7A, RBM6, RIF1, RPS14, RPUSD3, SAP30L, SART3, SELENBP1, SESN3, SETD1A, SGSM2, SH3GLB2, SHF, SLC14A1, SLC16A1, SLC1A5, SLC35E4, SLC67A2, SLC8A1, SMCR8, SNX13, SNX19, SRRM2, SSX2IP, ST13, STRN3, SUFU, TBC1D10A, TCF20, TFR2, THAP11, TMEM231, TPPP, TRIM38, TSSK3, TTC12, TTLL2, TXLNG, UCP2, VDAC3, VPS53, WWC1, XPNPEP2, XTBD1, ZFP91, ZKSCAN1, ZNF169, ZNF441, ZNF627, ZSCAN20
Column: Table_2.xlsx-Sheet1-Supplementary_Table_2_-_The_160_genes_utilised_in_the_Random_Forest_Analysis_and_their_relative_importance_in_predicting_GHD_status_as_determined_by_Boruta
Caption: Click here for additional data file

Paper: PMC9973753
